Paper: PMC10664356
Gene lists read by software from the paper's tables and supplementary files (Rummagene). Names were converted to human gene symbols, whatever the organism studied; row order is not kept.

Column: 12864_2023_Article_9731.nxml--Subfamily
Caption: were identified by searching the translated CDS file of blood clam T. granosa (Table **1**)  Classification of ETS genes from eleven mollusksERF0Fli112ELK1ETV1GABPAETS1EHFETV6ELF2SPDEF
Genes (12): ELF5, ELK3, ERF, ERG, ETV3L, ETV4, ETV6, ETV7, FEV, HNF4A, SPDEF, SPTBN1

Column: 12864_2023_Article_9731.nxml--Type
Caption: were identified by searching the translated CDS file of blood clam T. granosa (Table **1**)  Classification of ETS genes from eleven mollusksERF0Fli112ELK1ETV1GABPAETS1EHFETV6ELF2SPDEF
Genes (10): EHF, ELF2, ELK1, ERF, ETS1, ETV1, ETV6, FLII, GABPA, SPDEF

Column: 12864_2023_9731_MOESM5_ESM.xlsx-Identification_of_ETS_genes-Unnamed_4
Caption: in mollusks have lengths varying from 73 to 1141 amino acids (aa) (Additional file **5**)  Additional file 5. Genome wide identification of ETS genes in eleven mollusks
Genes (7): ERF, ERG, ETV4, ETV6, HNF4A, SPDEF, SPTBN1

Column: 12864_2023_9731_MOESM5_ESM.xlsx-Identification_of_ETS_genes-Unnamed_5
Caption: in mollusks have lengths varying from 73 to 1141 amino acids (aa) (Additional file **5**)  Additional file 5. Genome wide identification of ETS genes in eleven mollusks
Genes (18): EHF, ELF2, ELF5, ELK1, ELK3, ERF, ERG, ETS1, ETV1, ETV3L, ETV4, ETV6, ETV7, FEV, FLI1, FLII, GABPA, SPDEF
